Paper: PMC13662206
Source: Rummagene, which extracts columns of genes from supplementary tables. Genes are given as human symbols even where the study used another organism, and not in the table's order.

Column: 41398_2026_4463_MOESM4_ESM.docx-0-Gene
Genes (7): NDUFV1, FAM171A1, ATXN10, SLC25A29, SPAG9, ANKIB1, HBP1
